Paper: PMC7488886
Gene lists read by software from the paper's tables and supplementary files (Rummagene). Names were converted to human gene symbols, whatever the organism studied; row order is not kept.

Column: Supplementary_file_2.xls-mRNA-gene_name
Caption: Supplementary_file_2 - Integrated Analysis of Competing Endogenous RNAs Network Reveals Potential Signatures in Osteosarcoma Development  Click here for additional data file
Genes (955): ABCB5, ABCC8, ABCG1, ABHD3, ACAA1, ACBD7, ACKR1, ACKR3, ACOX1, ACOX2, ACP4, ACP5, ACRV1, ACSBG1, ACSBG2, ACSL5, ACSM5, ACTC1, ACTG2, ACVRL1, ACY1, ADAMTS15, ADAMTS8, ADAMTSL2, ADCY8, ADGRF3, ADGRG2, ADGRL3, ADPRHL1, ADTRP, AFF3, AGAP2, AGBL2, AGK, AGR2, AKAP5, AKR1C1, AKR7A3, ALKAL1, ALOXE3, ALPP, AMACR, AMBP, AMHR2, AMPD3, AMTN, ANKIB1, ANKRD2, ANKRD35, ANKRD45, ANLN, ANP32E, ANXA10, ANXA8, ANXA8L1, APBA1, APOBEC3G, APOBEC3H, ARHGAP15, ARHGAP22, ARHGAP25, ARHGAP29, ARHGAP9, ARHGDIB, ARRDC3, ARSB, ASB2, ASB5, ASPA, ATOH7, ATP10A, ATP1B2, ATP2B2, ATP6V0A1, ATP6V0C, AURKA, AWAT2, AZGP1, B3GALT5, BAALC, BANK1, BARX2, BATF2, BBC3, BCAN, BCHE, BCL2A1, BCR, BEND4, BHLHE41, BICDL2, BIRC7, BLNK, BMF, BMP4, BNIP2, BORCS8-MEF2B, BPIFA2, BRICD5, BRINP2, BRMS1L, BTBD2, BTBD3, C14orf39, C18orf32, C19orf18, C22orf15, C4BPB, C5AR2, C6orf58, C8orf33, C8orf34, C9orf43, CA2, CA7, CABLES1, CABP7, CACNA1G, CALCRL, CALHM3, CAPSL, CARD11, CASP4, CASP7, CASQ1, CASS4, CCDC107, CCDC28A, CCDC63, CCDC85B, CCDC87, CCDC88C, CCKBR, CCL2, CCL3, CCL3L3, CCL4, CCL5, CCN1, CCNE2, CCR10, CCR4, CCRL2, CD163L1, CD177, CD180, CD200, CD22, CD300C, CDC20B, CDCP1, CDH15, CDH6, CDK15, CDKN1C, CDNF, CELSR1, CENPE, CENPU, CENPVL3, CEP295NL, CEP55, CEP70, CEP85, CES1, CFAP20, CFAP52, CFAP57, CFAP74, CFAP97D1, CHAT, CHKB, CHRNA3, CHST14, CIDEA, CIMAP1C, CITED1, CKM, CLBA1, CLGN, CLPSL2, CLPTM1L, CMKLR2, CMPK2, CNIH1, COL15A1, COL17A1, COL19A1, COL1A1, COL21A1, COL25A1, COL3A1, COL4A6, COL6A5, COLEC10, COQ8A, CORO2B, COXFA4L3, CPNE5, CPNE7, CPSF4L, CPVL, CREG2, CRHR1, CRISPLD1, CRYBA4, CSF2RB, CST1, CST6, CST7, CTNNA2, CTSO, CTTNBP2, CTU1, CTXND1, CX3CR1, CXCL14, CXXC5, CYP19A1, CYP1A1, CYP2E1, CYRIA, CYYR1, DAPK3, DAPP1, DCDC2B, DCHS1, DDO, DENND1C, DGKI, DGKK, DHRS2, DHRS9, DHX58, DIRAS3, DNAH12, DNAH2, DNAJB9, DNAJC12, DNAJC6, DOCK11, DOK2, DPP6, DRC10, DRC7, DRD1, DSC2, DUSP19, DUSP3, DYNLT3, E2F2, EBF1, EBF2, ECSCR, EDAR, EDIL3, EDN2, EEIG2, EFCAB13, EFCAB8, EFHD1, EGR3, EIF2A, EIF3J, EMC6, ENKUR, ENTHD1, EPHB1, EPPK1, ERBB4, ERFE, ERG, ERGIC2, ESPNL, ESRRB, ETFRF1, EXTL2, FABP4, FADD, FAM111B, FAM153A, FAM180A, FAM20C, FAM86B1, FAM9B, FBP2, FBXO15, FCGR2A, FCRL5, FCRLA, FER1L6, FGD2, FGF4, FGF5, FGF9, FGFBP1, FHAD1, FHIT, FICD, FLI1, FMN1, FMO3, FNDC5, FOSB, FOXO6, FOXS1, FRG2C, FTH1, FXYD6, FXYD7, FZD6, GAA, GABRA1, GABRR2, GAD1, GANAB, GARIN1B, GAS2L3, GASK1A, GBGT1, GBP1, GBX1, GCGR, GCNT2, GCNT4, GDF10, GFPT2, GFY, GGT5, GHR, GHRHR, GLI1, GLIPR1, GLRA3, GLYATL2, GMFG, GMNC, GMPR2, GNG13, GNG3, GNG4, GNMT, GOLGA7B, GOLGA8F, GOLGA8G, GOLT1A, GPD1, GPIHBP1, GPR143, GPR176, GPR180, GPR65, GRAP, GREB1, GREM1, GRIN2A, GSAP, GSDMA, GSDMB, GSTT2B, GTF2E2, H1-4, H2AB1, H2AC11, H2BC12, H2BC12L, H3C10, H3C2, H4C5, H4C9, HABP4, HAPLN1, HAPLN2, HAVCR2, HCLS1, HCN2, HDC, HDHD2, HEY1, HIPK3, HMGB2, HMGCR, HMGCS2, HNF4A, HNRNPA3, HOGA1, HOXA2, HOXD10, HOXD9, HPD, HRG, HRNR, HS6ST2, HSD17B2, HSD3B7, HSPB2, HTN1, HTR3A, ID2, IDH1, IFITM10, IFITM3, IGFALS, IGFBPL1, IGFL3, IGFN1, IGIP, IHH, IL13RA2, IL1A, IL21R, IL24, IL6R, IL6ST, INSC, INSL4, IQGAP2, IQSEC3, IRAK2, IRF6, IRGM, ISG20, ITGA7, ITGAM, ITPR2, IVL, JAG2, JAKMIP1, JAZF1, KANK3, KCNA1, KCNA2, KCNE3, KCNH8, KCNMB1, KCNMB4, KCNQ2, KCNQ3, KCNU1, KCNV1, KCTD16, KDELR2, KDM6B, KHNYN, KIF20A, KIF5B, KIF5C, KIF9, KLF2, KLHL26, KLHL33, KLK13, KLK5, KPNA3, KPRP, KRT12, KRT32, KRT34, KRT6B, KRT71, KRT75, KRT78, KRT79, KRT86, KRTAP2-3, KRTAP20-4, KRTAP3-1, KSR2, LAIR2, LCE1F, LCP1, LDB3, LEF1, LEPROT, LGALS7B, LGI2, LGR5, LHX3, LIPH, LIPJ, LMNB1, LMO3, LMTK3, LOXL4, LPCAT1, LPL, LPP, LPXN, LRRC69, LRRN1, LRRTM4, LSP1, LST1, LUM, LUZP2, LYPD5, LYRM9, M1AP, MAB21L1, MADCAM1, MAF, MAGED4B, MAGI2, MAP2K6, MAP3K1, MAPK13, MAPRE1, MAT1A, MATN2, MATN3, MATN4, MBOAT1, MBTPS2, MEGF6, MEI1, MEI4, MEST, MEX3A, MGAM, MGAM2, MGLL, MICB, MILR1, MIMS2, MINAR1, MISP, MLC1, MLXIPL, MMP1, MMP3, MN1, MPZ, MRGPRX3, MRGPRX4, MROH2A, MROH2B, MRPS27, MRS2, MSR1, MUC13, MYADML2, MYBPC2, MYCN, MYCT1, MYH11, MYL10, MYL7, MYLK4, MYO16, MYO5C, MYOCD, MYOM1, MYOM3, MYPN, NAV2, NCALD, NCAN, NCAPD3, NCEH1, NCKAP1L, NDN, NEK7, NELL1, NELL2, NEURL3, NEXMIF, NFATC2, NHLRC1, NID2, NIPAL4, NLRP3, NMRAL1, NOLC1, NOS3, NOSTRIN, NPAS3, NPAS4, NPFFR1, NPTN, NRCAM, NSL1, NT5DC4, NT5E, NTN3, NTN5, NUF2, NUP62CL, NXPE2, NXPH2, NXPH3, NYAP2, OCEL1, ODAD4, OGFR, OLAH, OLFML1, OLFML2A, OLR1, OPN3, OPRL1, OR51B4, OR51B5, OR51E2, OSBPL5, OTOA, OTOGL, OTUB2, P2RX7, PAPLN, PAQR5, PARD6B, PAX1, PCDHAC1, PCDHGC4, PCGF5, PCMTD2, PCOLCE2, PCSK1N, PCSK4, PDCD4, PDE11A, PDE6C, PDE7B, PDLIM3, PDXP, PDZK1IP1, PECAM1, PEG10, PEX6, PFN4, PGM1, PHACTR2, PHTF2, PIERCE2, PIF1, PIGR, PIK3CG, PIK3R3, PIK3R6, PIM1, PIPOX, PITX2, PITX3, PJA2, PLA2G4C, PLA2G5, PLAC8, PLCB2, PLD4, PNLIPRP3, PNMA3, POC1B-GALNT4, PODNL1, POF1B, POPDC2, POU2F3, POU3F2, PPFIA2, PPFIA3, PPP1R3D, PPY, PRAMEF12, PRAP1, PRC1, PRCD, PRDM5, PROC, PROKR1, PROKR2, PRUNE2, PSAPL1, PSG3, PSG4, PSG6, PSORS1C2, PTBP2, PTCH1, PTGDR2, PTGS1, PTPN22, PWP1, RAB23, RAB43, RAB5IF, RAB7B, RAB9B, RAD51, RASIP1, RBM24, RBP1, RBP4, RCSD1, RD3, RDH12, RELB, RELN, REN, RENBP, RGS6, RHOJ, RIMBP2, RIMKLA, RINL, RIPOR2, RMND5A, RNASE7, RNF125, RNF38, ROBO4, RP1, RP2, RPH3A, RPL22L1, RSAD2, RSPH1, RSPO3, RTKN2, RTN4RL1, RTP3, RTP4, RUNDC3A, RYR2, SAMD13, SCAF11, SCARF1, SCEL, SCIN, SCN4A, SCUBE3, SDC2, SDCBP2, SELENOT, SELPLG, SEMA3D, SEMA4A, SERPINB7, SERTM1, SESN3, SFRP1, SGIP1, SH2D1B, SH2D2A, SH2D4B, SHISA9, SHOC1, SHROOM4, SIGLEC10, SIGLEC15, SIGLEC9, SIPA1L2, SLAMF7, SLAMF9, SLC11A1, SLC12A3, SLC18A3, SLC1A1, SLC1A3, SLC1A6, SLC22A14, SLC25A3, SLC26A7, SLC28A3, SLC2A12, SLC2A9, SLC32A1, SLC33A2, SLC35F4, SLC3A1, SLC44A5, SLC46A3, SLC47A1, SLC4A8, SLC7A10, SLC9A2, SLITRK3, SLITRK5, SLN, SLPI, SMCO2, SMIM5, SMKR1, SNAI2, SNORC, SOD3, SOSTDC1, SPAG17, SPANXN1, SPATA12, SPATA4, SPATA46, SPI1, SPINK13, SPMAP2L, SPOCD1, SQOR, SRD5A2, SSTR5, ST3GAL5, ST8SIA5, STARD4, STAT4, STEAP3, STX12, SYCE1L, SYCE3, SYNDIG1, SYNE1, SYNJ1, SYNPO2, SYNPO2L, SYP, SYPL1, SYT10, SYT11, SYT13, SYT2, SYT8, SYT9, SYTL5, TACR2, TADA3, TAGLN, TAGLN3, TAPT1, TAS2R14, TBX10, TBX5, TBX6, TCF4, TCHH, TDRD15, TEF, TENT5D, TFCP2L1, TFDP1, TG, TGFBR3L, TGM5, THBD, THSD7A, TKTL1, TMC4, TMC5, TMC8, TMEM106A, TMEM109, TMEM132C, TMEM140, TMEM14B, TMEM14C, TMEM151B, TMEM154, TMEM156, TMEM176A, TMEM176B, TMEM179, TMEM200C, TMEM233, TMEM253, TMEM255A, TMEM273, TMEM37, TMEM42, TMEM87A, TMEM88, TMPRSS11F, TMPRSS13, TMPRSS7, TMSB15A, TMSB4X, TMT1A, TMTC1, TNC, TNFRSF1B, TNFSF4, TNNT2, TOP1MT, TOP3B, TPCN1, TPGS1, TPM4, TPO, TPSG1, TRAF1, TRAPPC5, TRIB3, TRIM36, TRIM54, TRIM55, TRIP13, TRMT9B, TRPC6, TRPM8, TRPV6, TSPAN1, TSPAN13, TSPAN18, TSTD3P, TTLL11, TTN, TTYH2, TWF1, TXK, TXLNB, TXNDC16, TXNRD3, UBA7, UBE2E2, UCP3, UFSP1, UGP2, ULBP3, UNC5A, UNC5CL, USH2A, VASH2, VCAN, VEPH1, VGLL2, VIPR1, VNN1, VPS36, VSTM2B, VWA2, VWA5B2, WAS, WNT7A, WSB2, WSCD2, XIRP1, XKR7, XRCC4, YPEL1, YPEL4, ZBTB7A, ZCWPW1, ZDHHC22, ZFP30, ZFP57, ZNF114, ZNF233, ZNF283, ZNF385A, ZNF418, ZNF423, ZNF425, ZNF474, ZNF625, ZNF664, ZNF804A, ZNF878, ZPLD1, ZSCAN31, ZSCAN4, ZSWIM4

Column: Supplementary_file_1.txt--DEGs
Caption: Supplementary_file_1 - Integrated Analysis of Competing Endogenous RNAs Network Reveals Potential Signatures in Osteosarcoma Development  Click here for additional data file
Genes (622): ABCB5, ABCG1, ABHD3, ACAA1, ACBD7, ACKR3, ACOX1, ACOX2, ACP5, ACSL5, ACSM5, ACTG2, ADAMTS15, ADAMTS8, ADCY8, ADGRL3, ADPRHL1, ADTRP, AFF3, AGAP2, AGK, AKAP5, AKR1C1, AKR7A3, ALOXE3, ALPP, AMACR, AMHR2, AMPD3, AMTN, ANKIB1, ANKRD2, ANKRD45, ANP32E, ANXA10, ANXA8, ANXA8L1, APBA1, APOBEC3G, APOBEC3H, ARHGAP25, ARHGAP29, ARHGAP9, ARHGDIB, ARRDC3, ARSB, ASB2, ASB5, ASPA, ATP10A, ATP1B2, ATP2B2, ATP6V0A1, AURKA, B3GALT5, BATF2, BBC3, BCAN, BCHE, BCL2A1, BCR, BEND4, BHLHE41, BLNK, BMF, BMP4, BNIP2, BRICD5, BRINP2, BRMS1L, BTBD2, BTBD3, C14orf39, C19orf18, C22orf15, C4BPB, C5AR2, C8orf33, CA2, CABLES1, CACNA1G, CALHM3, CARD11, CASP4, CASP7, CASQ1, CCDC107, CCDC28A, CCL2, CCL3, CCL5, CCN1, CCNE2, CCR10, CD163L1, CD177, CD22, CD300C, CDCP1, CDH6, CDNF, CENPU, CEP295NL, CEP55, CEP70, CEP85, CES1, CFAP20, CFAP57, CFAP74, CHST14, CLBA1, CLGN, CLPSL2, CLPTM1L, CMKLR2, CNIH1, COL17A1, COL19A1, COL1A1, COL3A1, COL6A5, CORO2B, CPNE5, CPSF4L, CPVL, CRHR1, CRISPLD1, CRYBA4, CST1, CST6, CST7, CTNNA2, CTTNBP2, CTU1, CX3CR1, CXCL14, CXXC5, CYP1A1, CYP2E1, CYRIA, CYYR1, DAPK3, DCHS1, DGKI, DGKK, DHRS2, DHRS9, DHX58, DNAH2, DNAJB9, DNAJC6, DOCK11, DRC10, DRD1, DSC2, DUSP19, DUSP3, DYNLT3, E2F2, EBF1, EBF2, ECSCR, EDIL3, EDN2, EEIG2, EFCAB13, EFCAB8, EGR3, EIF2A, EIF3J, EMC6, ENKUR, EPHB1, EPPK1, ERBB4, ERFE, ERG, ERGIC2, ESPNL, EXTL2, FABP4, FAM111B, FAM153A, FAM20C, FAM86B1, FAM9B, FCGR2A, FCRLA, FGD2, FGF5, FGFBP1, FHIT, FICD, FLI1, FMN1, FOSB, FOXO6, FOXS1, FRG2C, FXYD6, FZD6, GAA, GAD1, GANAB, GARIN1B, GAS2L3, GBGT1, GBP1, GCGR, GCNT2, GFPT2, GFY, GGT5, GLI1, GLIPR1, GMNC, GMPR2, GNG4, GOLGA7B, GOLT1A, GPR176, GPR180, GRAP, GREB1, GREM1, GSAP, GSDMB, GSTT2B, GTF2E2, H2AC11, H2BC12, H2BC12L, H4C9, HABP4, HAPLN1, HAVCR2, HCLS1, HCN2, HDC, HDHD2, HEY1, HIPK3, HMGB2, HMGCR, HNRNPA3, HOGA1, HOXD10, HOXD9, HRNR, HS6ST2, ID2, IDH1, IFITM10, IFITM3, IGFBPL1, IGIP, IHH, IL13RA2, IL1A, IL21R, IL6R, INSC, INSL4, IRAK2, IRF6, IRGM, ISG20, ITGA7, ITGAM, ITPR2, JAZF1, KANK3, KCNA1, KCNA2, KCNE3, KCNMB1, KCNMB4, KCNQ2, KCNQ3, KCNU1, KDELR2, KDM6B, KHNYN, KIF20A, KIF5C, KIF9, KLHL26, KLK13, KLK5, KPNA3, KPRP, KRT34, KRT6B, KRT71, KRT75, KRT86, KRTAP2-3, KRTAP20-4, KRTAP3-1, KSR2, LCP1, LDB3, LEF1, LEPROT, LGALS7B, LGI2, LMNB1, LMO3, LMTK3, LOXL4, LPCAT1, LPL, LPP, LPXN, LRRC69, LRRN1, LSP1, LST1, LUM, LYRM9, MAB21L1, MADCAM1, MAF, MAGED4B, MAGI2, MAP2K6, MAPK13, MAPRE1, MAT1A, MATN2, MATN3, MATN4, MBOAT1, MBTPS2, MEGF6, MEX3A, MGAM, MGAM2, MGLL, MILR1, MIMS2, MLC1, MLXIPL, MMP1, MMP3, MN1, MPZ, MRGPRX3, MRGPRX4, MRPS27, MRS2, MSR1, MUC13, MYBPC2, MYCN, MYCT1, MYL7, MYLK4, MYO16, MYOCD, MYOM1, MYPN, NAV2, NCAN, NCAPD3, NCEH1, NCKAP1L, NDN, NEK7, NELL1, NELL2, NEURL3, NFATC2, NID2, NIPAL4, NLRP3, NMRAL1, NOLC1, NOS3, NOSTRIN, NPAS4, NPTN, NSL1, NT5E, NTN3, NUF2, NUP62CL, NXPH2, NYAP2, OCEL1, ODAD4, OGFR, OLAH, OLFML2A, OLR1, OPN3, OR51E2, OSBPL5, OTUB2, P2RX7, PAPLN, PAQR5, PARD6B, PAX1, PCDHAC1, PCGF5, PCMTD2, PCOLCE2, PCSK4, PDCD4, PDE11A, PDE6C, PDE7B, PDLIM3, PDXP, PDZK1IP1, PEG10, PEX6, PGM1, PHACTR2, PHTF2, PIF1, PIK3CG, PIK3R3, PIM1, PITX2, PITX3, PJA2, PLA2G4C, PLAC8, PLCB2, PNLIPRP3, PNMA3, PODNL1, POPDC2, POU2F3, PPFIA3, PPP1R3D, PRAMEF12, PRC1, PRDM5, PROKR1, PRUNE2, PSG4, PSG6, PTBP2, PTCH1, PTPN22, PWP1, RAB7B, RAD51, RASIP1, RBP1, RD3, RELB, RELN, REN, RENBP, RIMBP2, RINL, RMND5A, RNASE7, RNF125, RNF38, ROBO4, RP1, RP2, RPL22L1, RSAD2, RSPO3, RTKN2, RTN4RL1, RUNDC3A, RYR2, SCAF11, SCARF1, SCIN, SCN4A, SCUBE3, SDC2, SDCBP2, SELENOT, SERPINB7, SESN3, SFRP1, SH2D2A, SH2D4B, SHISA9, SHOC1, SHROOM4, SIPA1L2, SLAMF7, SLAMF9, SLC18A3, SLC1A3, SLC22A14, SLC25A3, SLC28A3, SLC2A12, SLC2A9, SLC33A2, SLC44A5, SLC46A3, SLC4A8, SLC7A10, SLC9A2, SLN, SLPI, SMKR1, SNAI2, SOSTDC1, SPANXN1, SPATA12, SPATA46, SPI1, SPOCD1, SQOR, SSTR5, ST3GAL5, ST8SIA5, STEAP3, STX12, SYCE1L, SYNE1, SYNJ1, SYNPO2L, SYP, SYPL1, SYT11, SYT2, SYT9, SYTL5, TADA3, TAGLN, TAPT1, TBX10, TBX5, TBX6, TCF4, TCHH, TEF, TENT5D, TFCP2L1, TFDP1, TG, TGM5, THSD7A, TMC4, TMC5, TMC8, TMEM106A, TMEM109, TMEM132C, TMEM140, TMEM14B, TMEM14C, TMEM151B, TMEM154, TMEM176A, TMEM176B, TMEM200C, TMEM255A, TMEM273, TMEM37, TMEM87A, TMPRSS11F, TMSB15A, TMSB4X, TMTC1, TNC, TNFRSF1B, TNFSF4, TNNT2, TOP1MT, TOP3B, TPCN1, TPM4, TPO, TRAF1, TRAPPC5, TRIB3, TRIP13, TRPC6, TRPV6, TSPAN1, TSPAN13, TSPAN18, TSTD3P, TTLL11, TTN, TTYH2, TXNRD3, UBA7, UBE2E2, UFSP1, UGP2, ULBP3, VASH2, VCAN, VEPH1, VGLL2, VPS36, VSTM2B, VWA5B2, WNT7A, WSB2, XIRP1, XRCC4, YPEL1, YPEL4, ZBTB7A, ZDHHC22, ZFP30, ZNF114, ZNF385A, ZNF418, ZNF423, ZNF625, ZNF664, ZSCAN31, ZSWIM4
